Source: Rummagene, which extracts columns of genes from supplementary tables. Genes are given as human symbols even where the study used another organism, and not in the table's order.

Genes (21): APP, CCL5, CD2, CD244, CD96, CSF3R, CX3CR1, HLA-B, ICAM2, IL13RA1, IL1RAP, IL6ST, IRF1, ITGB1, KLRG1, PLAUR, PPBP, SIGIRR, SLAMF1, SLAMF6, TLR2
Column: 41598_2025_11054_MOESM1_ESM.pdf-2-Genes_at_Basal_1

Genes (27): CCR5, CD274, CD36, CISH, CX3CR1, CYBB, FCGR2B, GBP1, GBP5, ICAM4, IFI16, IFI35, IRF7, ITGA4, JAK2, KIT, LAG3, MSR1, NOD1, PSMB8, SLAMF6, SLAMF7, SOCS1, STAT1, STAT2, TAP1, TRAF4
Column: 41598_2025_11054_MOESM1_ESM.pdf-3-Genes_at

Genes (28): BCL3, CASP8, CD2, CD244, CD36, CD96, GP1BB, HLA-B, IL6ST, IRF1, ITGA6, ITGB2, KLRG1, KLRK1, LCK, MAPKAPK2, NFATC2, NFKB2, NOD1, PTK2, RELA, SLAMF7, STAT5A, TAL1, TIGIT, TNFRSF1B, TP53, UBE2L3
Column: 41598_2025_11054_MOESM1_ESM.pdf-4-Changes_in_Genes

Genes (20): CCR2, CCR5, CD36, CISH, CX3CR1, CYBB, ICAM2, ICAM4, ITGA4, JAK2, LILRB1, NOD1, PLAAT4, PRF1, PSMB8, SLAMF6, SLAMF7, STAT1, TAP1, TRAF4
Column: 41598_2025_11054_MOESM1_ESM.pdf-5-Changes_in_genes

Paper: PMC12259845
